Paper: PMC8977462
Source: Rummagene, which extracts columns of genes from supplementary tables. Genes are given as human symbols even where the study used another organism, and not in the table's order.

Column: Data_Sheet_1.docx-0-GENE
Caption: with plasma Hcy levels at a genome-wide significance level (P < 5 × 10−8; **Supplementary Table 1**)  Click here for additional data file
Genes (12): CBS, CPS1, CUBN, DPEP1, FUT2, HNF1A, MMACHC, MMUT, MTHFR, MTR, NOX4, SLC17A3
